Paper: PMC10963500
Gene lists read by software from the paper's tables and supplementary files (Rummagene). Names were converted to human gene symbols, whatever the organism studied; row order is not kept.

Column: fcimb-13-1251913.nxml-Table_3-Cytokines_pg_mL
Genes (9): CCL5, CXCL10, EGF, FGF2, IL10, IL6, KITLG, MIF, VEGFA
